Paper: PMC10302540 (part 3 of 19)
Gene lists read by software from the paper's tables and supplementary files (Rummagene). Names were converted to human gene symbols, whatever the organism studied; row order is not kept.

Column: mmc13.xlsx-G3_Negative-Names_of_the_transcripts_with_Gi3_-0_01
Caption: Table S13
Genes (846): A1BG, ABCA3, ABI3, ABLIM3, ACACB, ACHE, ACKR1, ACOT7, ACP5, ACTA2, ACTC1, ACTG2, ADA, ADAM11, ADAM33, ADAMTS16, ADAMTSL4, ADAMTSL5, ADCY9, ADGRB1, ADGRL1, ADIRF, ADISSP, ADORA1, ADRA1B, ADRA1D, ADRA2B, ADRA2C, AEBP1, AHNAK2, AIF1, AIP, AJAP1, AKR1B1, ALDOC, ALKBH3, ALOX15B, AMN, ANKRD2, ANKRD33, AOAH, AP3B2, APBB1, APLP1, APOA1, APOBEC3G, APOC1, APOE, APOL3, ARHGAP23, ARHGAP4, ARHGDIG, ARHGEF25, ARID5A, ARL2, ARRB1, ARSI, ART5, ASGR1, ASPHD1, ASS1, ATOH8, ATP1A3, ATP5F1D, AVPR2, AXL, B3GNT8, B4GALNT1, BARX1, BATF3, BCAM, BCAN, BCL7C, BEGAIN, BEX1, BEX2, BGN, BIRC7, BMERB1, BMP7, BST2, C12orf57, C19orf33, C1QA, C1QB, C1QC, C1QL1, C1QTNF1, C1QTNF12, C1QTNF4, C1R, C1orf162, C2, C7, C8G, CA11, CA4, CACNA1A, CACNA1B, CACNA2D2, CADM3, CALB2, CALHM6, CAMK2N2, CAPG, CARD11, CARMIL2, CATSPER1, CATSPERZ, CAVIN1, CAVIN3, CBFA2T3, CBS, CCDC136, CCDC28B, CCDC3, CCDC8, CCDC80, CCDC85B, CCIN, CCL11, CCL14, CCL19, CCL21, CCL23, CCL3, CCL3L1, CCL4, CCL5, CCL8, CCM2L, CCR10, CD14, CD209, CD22, CD40, CD7, CD72, CD79B, CDC25B, CDC42EP2, CDC42EP5, CDIP1, CDK5R2, CELF5, CEND1, CENPV, CERCAM, CFD, CGREF1, CHCHD10, CHD5, CHRD, CHRDL2, CHST8, CIB2, CILP2, CISD3, CLCNKB, CLDN11, CLDN5, CLDN6, CLEC11A, CLEC2B, CLEC2L, CLEC3B, CLIP2, CLIP3, CLMB, CLVS1, CMKLR1, CMTM3, CNN1, CNTFR, COL22A1, COL26A1, COL6A2, COL8A2, COMP, COMTD1, COPZ2, CORO1A, CORO6, COX4I2, COX7A1, CPS1, CPT1C, CPVL, CPXM1, CPXM2, CRB2, CRMP1, CRYAB, CSDC2, CTSW, CXCL12, CXCL13, CYP11A1, CYS1, DACT3, DENND2A, DES, DHRS2, DIRAS1, DISP2, DLGAP3, DLK2, DLL3, DNLZ, DNM1, DOK2, DOK5, DPT, DRAP1, DSCAML1, DUSP15, DUSP26, DUSP5, DUSP9, EBF4, EBI3, ECSCR, EEF1A2, EEF1D, EFEMP1, EFEMP2, EGFL7, EGLN2, EHD2, EIF3K, ELFN2, ELOVL3, ELOVL4, EMILIN1, EMILIN3, EMP3, ENHO, ENOX1, EPHA10, EPHB2, EPHB6, ESPNL, ETV4, EVA1B, EXOC3L4, EXTL1, EYA4, F10, FAAP20, FABP3, FADS3, FAM110B, FAM110D, FAM133A, FAM167B, FAM20C, FAM24B, FAM89A, FBL, FBLN2, FBXO17, FBXO2, FBXO27, FCGR1A, FCHO1, FCN1, FGFR4, FHL3, FIGNL2, FKBP10, FKBP1B, FLNA, FLNC, FNDC4, FOLR2, FOLR3, FOSL1, FSD1, FST, FSTL3, FTCD, FUOM, FXYD1, FXYD2, FXYD5, FXYD6, FXYD7, FZD9, GADD45GIP1, GAL, GAL3ST3, GALNT17, GAMT, GAS1, GATA5, GBP2, GCGR, GCK, GDAP1L1, GDF1, GDPD5, GFAP, GFPT2, GGT5, GIMAP5, GJC1, GJC2, GLDC, GLT1D1, GMFG, GNB3, GNG7, GNGT2, GNL1, GNLY, GPAT2, GPBAR1, GPIHBP1, GPR153, GPR158, GPR3, GPRIN2, GPSM1, GPX1, GPX3, GRIK5, GSG1L, GUCY2D, GYPC, GZMB, GZMH, GZMM, HAAO, HACD1, HACL2, HAP1, HAPLN2, HAPLN4, HAUS7, HBQ1, HCFC1R1, HCST, HENMT1, HERC5, HHEX, HHIPL1, HIF3A, HOXA1, HOXA2, HOXA3, HOXA4, HOXA5, HOXA7, HOXC5, HOXC8, HOXC9, HPD, HPSE, HRCT1, HSD11B1, HSD17B14, HSPA12B, HSPB2, HSPB6, HSPB7, HSPB9, HTRA3, HVCN1, HYAL1, ICAM2, ICAM4, IFI27L2, IFI35, IFITM3, IGF2, IGF2BP1, IGF2BP2, IGFBP1, IGFBP6, IGFLR1, IGLON5, IL32, IL3RA, INAFM1, INKA1, INMT, INSL3, IQSEC3, IRS2, ISG15, ISLR, ISM2, ITGA5, ITGA7, ITGB1BP2, ITM2C, ITPKA, ITPRIPL1, JAK3, JAKMIP2, JAM3, JOSD2, JPH2, JPH3, JPH4, KCNG1, KCNH2, KCNIP3, KCNJ12, KCNK12, KCNK3, KCNK9, KCNMB1, KCNT1, KCTD17, KHK, KIRREL2, KLF14, KLHL30, KLK1, KLK5, KLK6, KLK7, KLK8, KREMEN2, L1CAM, LAG3, LAYN, LCN10, LDLRAD2, LEFTY2, LGALS1, LGALS2, LGI2, LGI4, LILRA3, LILRA5, LILRB3, LILRB5, LIMD2, LIME1, LIMS2, LMNA, LMO1, LMO3, LMOD1, LRFN1, LRRC3, LRRC4B, LRRN4, LSMEM2, LST1, LTB, LTBP4, LURAP1, LY6E, LY96, LYL1, MAG, MAGED4, MAL, MAMSTR, MAP3K15, MAP4K1, MAP6D1, MAPK11, MAPK12, MAPK8IP2, MARCO, MATK, MB21D2, MDFI, MDGA1, MEIS3, MEOX1, MEOX2, MFAP4, MFAP5, MFSD2B, MGAT5B, MIIP, MMP23B, MMP28, MPP2, MRC1, MRC2, MRGPRF, MROH6, MT1A, MT1E, MT1H, MT1M, MT1X, MT2A, MX2, MXRA8, MYH11, MYL3, MYL4, MYL9, MYO18A, MYO7B, MYOM1, MYOZ1, MYOZ3, MYRF, MYT1, MZT2A, MZT2B, N4BP3, NAA10, NAALADL1, NACAD, NAPSA, NBL1, NCAM1, NCCRP1, NCS1, NDUFB7, NDUFS6, NECAB1, NEFH, NES, NEURL1, NEURL2, NEXN, NGFR, NKAIN4, NKG7, NKX2-8, NLGN2, NNMT, NOSIP, NOVA1, NOVA2, NPB, NPR1, NPTXR, NPW, NR0B2, NR1I3, NRM, NRXN2, NT5M, NTHL1, NTS, NTSR1, NUDT1, NXPH3, NYAP1, OASL, OLFM1, OLFM2, OTOF, OXCT2, P2RY6, P3H2, P3H3, PALM, PARVB, PBX3, PCBP3, PCOLCE, PCOLCE2, PCSK1, PCSK1N, PDCD1, PDCD1LG2, PDE1B, PDE2A, PDE6B, PDE6G, PDLIM3, PDLIM7, PDPN, PDZD4, PECAM1, PFDN4, PGBD5, PGF, PHACTR3, PHF19, PHOSPHO1, PHYHIP, PI16, PIANP, PIEZO1, PIK3CD, PKN1, PLAAT3, PLAC9, PLCD3, PLEKHA4, PLEKHO1, PLPP7, PLXND1, PNCK, PNMA2, PNMA3, PNMA6A, PNMA8B, PNOC, PODN, PPM1F, PPM1N, PPP1R14A, PRDM8, PRELID3A, PRELP, PRF1, PRKCG, PRNP, PROCR, PRODH, PRRX2, PRSS21, PRX, PSD, PSMB3, PSTPIP1, PTGDS, PTGER3, PTGES, PTGIR, PTGIS, PTH1R, PTMS, PTPN5, PTPRCAP, PTX3, PXDC1, PYGM, RAB33A, RAB3IL1, RABAC1, RAC2, RAMP1, RAPGEF3, RARRES2, RASGEF1A, RASGRP2, RASIP1, RASL10B, RASL12, RBFOX3, RBP7, RCN3, REEP2, REM1, RENBP, RGS2, RGS9, RHOF, RIC3, RILP, RIMS3, RNASEH2C, RND2, RNF212, ROBO3, ROMO1, RPL21, RPL28, RPL35, RPL38, RPL8, RPLP2, RPS16, RPS19, RPS21, RRAS, RRP7A, RSPO1, RSPO3, RSPO4, RTBDN, RTN2, RUNDC3A, RYR1, S100A1, S100A13, S100A4, S100A5, S100A6, S1PR4, S1PR5, SAC3D1, SAMD4A, SCN2B, SCN3B, SDR16C5, SELENOM, SEMA6B, SEMA6C, SERPINF1, SGCA, SH2D2A, SH2D5, SHD, SIGLEC1, SIGLEC8, SKIDA1, SLAMF7, SLC15A3, SLC17A7, SLC17A9, SLC22A17, SLC22A3, SLC2A4, SLC30A3, SLC38A5, SLC43A3, SLC45A1, SLC4A3, SLC6A12, SLC6A13, SLC6A15, SLC7A10, SLC7A7, SLC8A2, SLCO3A1, SLCO4A1, SLX9, SMARCD3, SMTN, SNAP25, SNCG, SNPH, SNRPD2, SNTA1, SNX10, SNX32, SNX8, SORBS3, SORCS2, SOX18, SPATC1L, SPEG, SPHK1, SPTBN4, SRM, SRPX, SRRM3, SSC5D, SST, STMN3, STX1B, SUGCT, SUSD3, SYDE1, SYN1, SYNC, SYNGR3, SYT13, SYT3, TAGLN, TAMALIN, TBC1D10C, TBX1, TBX21, TBXA2R, TCEAL2, TCEAL5, TCF15, TCL1A, TEAD4, TEX15, TEX19, TFPI, TGFB1, TGFB1I1, THBS2, THPO, THY1, TIMP1, TIMP2, TIMP3, TIPE2, TKTL1, TM6SF2, TMEM121, TMEM130, TMEM150B, TMEM151A, TMEM160, TMEM171, TMEM176A, TMEM176B, TMEM200B, TMIE, TMPRSS6, TNFRSF4, TNFRSF8, TNFSF12-TNFSF13, TNFSF13B, TNFSF9, TNNI3, TNNT1, TNXB, TOX2, TPM2, TRHDE, TRIB3, TRIM54, TRO, TRPV2, TSPAN18, TSPAN32, TSPAN4, TUBB2A, TUBB6, TYROBP, UBA52, UBE2S, UCHL1, UNC13A, UNC13D, UPP1, USH1G, VAMP5, VASN, VAT1L, VAV1, VAX2, VGF, VMO1, VSIR, VSTM2L, VTN, WDR74, WNT10A, WNT5B, WSCD1, WSCD2, WT1, WTIP, YBX2, YPEL4, ZBTB46, ZCCHC24, ZDHHC14, ZDHHC19, ZNF114, ZNF488, ZNF771, ZYX

Column: mmc13.xlsx-G3_Positive-Names_of_the_transcripts_with_Gi3_0_02
Caption: Table S13
Genes (362): A2ML1, ACADL, ADAM28, ADAMTS19, ADCYAP1R1, ADGRV1, ADH6, AFF2, AGBL2, AGR2, AGR3, AK7, AKAP14, AKR1B10, ALDH3B2, ALKAL2, ALOX15, ALPP, AMY1A, ANKFN1, ANKRD45, AQP5, AR, ARFGEF3, ARHGEF38, ARMC3, ATP2C2, ATP6V0A4, B4GALNT3, BBOX1, BMPR1B, C10orf95, C11orf16, C22orf15, C4BPA, C4BPB, C6orf118, C7orf57, C8orf34, C9orf152, CA10, CA8, CA9, CABCOCO1, CAPN13, CAPN6, CAPS, CAPSL, CATIP, CCDC146, CCDC160, CCDC17, CCDC170, CCDC33, CCDC39, CCDC78, CCL20, CCNA1, CCNO, CDC20B, CDHR3, CDHR4, CEACAM5, CEACAM6, CEACAM7, CEL, CFAP100, CFAP107, CFAP126, CFAP144, CFAP157, CFAP161, CFAP206, CFAP221, CFAP251, CFAP276, CFAP300, CFAP43, CFAP45, CFAP46, CFAP47, CFAP52, CFAP53, CFAP54, CFAP57, CFAP58, CFAP61, CFAP65, CFAP70, CFAP73, CFAP74, CFAP77, CFAP90, CFAP96, CIBAR2, CIMAP3, CIMIP1, CIMIP2B, CIMIP5, CIMIP6, CLCA4, CLGN, CLXN, CNGA4, CNTN3, COBL, COL21A1, COL28A1, CP, CRISP3, CTNNA2, CWH43, CXCL17, CXCL5, CYP4B1, CYP4X1, DIRAS2, DLEC1, DLX5, DLX6, DMBT1, DNAAF1, DNAAF11, DNAAF8, DNAH10, DNAH11, DNAH12, DNAH3, DNAH5, DNAH6, DNAH7, DNAH9, DNAI1, DNAI3, DNAI4, DNAI7, DNAJB13, DNAJC22, DPP10, DRC1, DRC2, DRC3, DRC5, DRC7, DTHD1, DUOX1, DUOXA1, DYDC1, DYDC2, DYNLRB2, DYNLT4, EDN3, EFCAB10, EFHB, EFHC2, EHF, ELAPOR1, ELF5, ENKUR, ENPP3, ENTPD3, EPPIN, ERICH3, ERMN, ESR1, ESRRG, EYA1, EYA2, FAM181A, FAM216B, FAM47E, FAM81B, FANK1, FHAD1, FMN1, FOXA1, FOXA2, FOXJ1, FOXN4, FREM2, FRMPD2, FUT3, FUT6, FXYD3, FYB2, GABRP, GAD1, GALNT4, GALNT5, GAS2L2, GCNT3, GGT6, GLYATL1, GLYATL2, GRHL2, GRIA2, GRIN3B, HGD, HHLA2, HNF4G, HOATZ, HOMER2, IHH, IL20RA, IQUB, ITIH2, ITPRID1, KCNE1, KCNRG, KIF19, KRT23, LDLRAD1, LGR5, LPAR3, LRGUK, LRRC10B, LRRC26, LRRC31, LRRC43, LRRC46, LRRC71, LRRIQ1, LTF, MAK, MAP3K19, MB, MDH1B, MLPH, MORN5, MPPED2, MPZL3, MS4A8, MUC13, MUC5B, MYB, MYCBPAP, MYLK3, MYO3B, NEK10, NEK5, NME5, NME9, NPAS3, NUP62CL, NWD1, ODAD1, ODAD2, ODAD4, OLFM4, ORM2, OVGP1, PACRG, PCDH19, PCYT1B, PGR, PHYHIPL, PIGR, PKHD1L1, PLCH1, PLEKHG7, PLEKHS1, PLPPR3, PPP1R1B, PPP1R42, PRR15L, PRR29, PRSS12, PZP, RASEF, RASSF6, RGS7BP, RIIAD1, RNF183, ROBO2, ROPN1B, ROPN1L, RP1, RSPH1, RSPH10B2, RSPH4A, SAMD15, SAXO2, SAXO4, SCGB1A1, SCGB1D2, SCGB2A1, SCGB2A2, SCN1A, SCNN1B, SCNN1G, SEMA3E, SERINC5, SERPINA3, SERPINA6, SHANK2, SIDT1, SLC15A2, SLC16A12, SLC23A1, SLC27A6, SLC28A3, SLC47A2, SLC5A1, SLC6A14, SLITRK6, SNTN, SORBS2, SPAG17, SPAG8, SPATA17, SPATA18, SPDEF, SPMIP6, SRARP, SRD5A2, ST6GALNAC1, STOML3, STX19, TCN1, TEKT1, TEKT2, TEKT4, TEX9, TFF3, TGM3, TIGD4, TMC5, TMEM190, TMEM213, TMEM232, TMPRSS13, TMPRSS2, TOGARAM2, TP53AIP1, TPPP3, TRIM55, TTC23L, TTC29, TTLL10, TTLL7, TTLL9, TUBA4B, UBXN10, UGT8, UMODL1, UNC93A, UPK1B, VWA2, VWA3A, VWA3B, VWA5B2, WDR31, WDR38, WDR49, WDR93, WFDC2, WIF1, XG, ZBBX, ZMYND10, ZNF474, ZNF750

Column: mmc13.xlsx-G3_Positive-Unnamed_6
Caption: Table S13
Genes (11): CDC20B, CTNNA2, EHF, EYA1, FMN1, PCYT1B, RSPH4A, SCN1A, SERINC5, SPATA18, ZMYND10

Column: mmc13.xlsx-G4_Negative-Names_of_the_transcripts_with_Gi4_-0_02
Caption: Table S13
Genes (58): ABCA12, AMBP, AMIGO2, ANKRD22, ASPN, BCL2L15, C2CD4A, C4BPA, CCL11, CCL22, CD44, CEACAM1, CEACAM5, COL10A1, COL17A1, CREB3L1, CXCL13, CXCL14, CXCL9, CYP24A1, CYP3A5, DKK1, ELAPOR1, EPS8L3, FGL1, FOXA2, FOXL1, GAD1, GLYATL2, GPX2, HAS3, HGD, JCHAIN, LEFTY1, LYZ, MNX1, MUC5B, MYEOV, NT5E, ORM2, PIGR, PTGS2, PTPN22, PTPRH, S100P, SCGB2A2, SERPINA1, SERPINA3, SERPINA4, SFN, SFTA2, SLC6A14, TCN1, TFF3, TLR4, TSPAN8, VNN1, XDH

Column: mmc13.xlsx-G4_Positive-Names_of_the_transcripts_with_Gi4_0_02
Caption: Table S13
Genes (432): AARD, ACTL8, ADAM33, ADAMTS17, ADD2, ADGRG2, ADRA2B, AGBL2, AGBL4, AKAP14, AMY1A, ANKLE1, ANKRD45, ANKRD53, ANO5, AP3B2, APOA1, ARK2C, ARMC3, ART5, ASPNAT, ASTN1, ATP2B3, ATP6V1B1, BCAM, BEND7, BEX1, BEX2, BMP3, BMP7, C1QL4, C6orf118, C7orf57, CACNA1A, CACNA1B, CACNA2D2, CACNG4, CACNG6, CALCA, CALCB, CAMK2B, CAMKV, CAPSL, CBS, CCDC181, CCDC33, CCDC89, CCKBR, CD22, CDC20B, CDH22, CDH6, CDHR3, CDHR4, CDKL2, CDKN2A, CELF4, CELF5, CFAP100, CFAP107, CFAP126, CFAP144, CFAP161, CFAP20DC, CFAP221, CFAP276, CFAP300, CFAP45, CFAP52, CFAP61, CFAP65, CFAP77, CFAP90, CFAP91, CHL1, CHODL, CHST9, CIBAR2, CILP2, CIMAP3, CIMIP1, CIMIP2B, CIMIP2C, CIMIP5, CLCNKA, CLCNKB, CLDN6, CLDN9, CLUL1, CLXN, CNTFR, CNTN2, CNTN3, COL11A2, COL23A1, COL25A1, COL26A1, COL2A1, COL9A1, COL9A2, COL9A3, CPAMD8, CRABP1, CRB2, CRIP3, CRLF1, CRTAC1, CSAG3, CTCFL, CTNNA2, CXorf49B, CYTL1, DCAF12L1, DLEC1, DLGAP3, DLL3, DLX3, DLX4, DMRT1, DNAAF1, DNAH12, DNAH2, DNAH6, DNAH9, DNAI1, DNAI3, DOC2A, DPP10, DRC1, DRC11, DRC12, DRC2, DRC7, DTNA, DUSP15, DUSP9, DYDC1, DYDC2, ECRG4, EFHB, EFNB3, EGFL6, EMID1, ENHO, ENKUR, EPHB6, ERBB4, ERICH5, ERP27, EVPLL, EYA4, FABP6, FAM107A, FAM110B, FAM131C, FAM181A, FAM216B, FAM24B, FAM3B, FAM81B, FBN3, FBXO2, FER1L5, FIGNL2, FOLR1, FOXN4, FSD1, FSTL4, FTCD, FXYD1, FXYD7, GABRG3, GAL, GAL3ST3, GALNT17, GAS2L2, GCGR, GCK, GDPD2, GFRA1, GFRA2, GJB7, GLDC, GPR158, GPR173, GPRIN2, GRIA2, GRIK5, HAPLN4, HCN4, HENMT1, HFM1, HIF3A, HMGA2, HOATZ, HPDL, HYDIN, IGDCC3, IGF2, IGF2BP1, IGLON5, IGSF1, IL12A, IL13RA2, INA, IQSEC3, KATNAL2, KBTBD12, KCNA6, KCNF1, KCNG1, KCNH2, KCNJ12, KCNJ4, KCNK9, KCNS1, KCNT1, KHDC1, KIAA0319, KIF19, KIF1A, KIRREL2, KLHL32, KLK5, KLK7, KLK8, KLRG2, L1CAM, LAMA1, LCN10, LDHC, LGR5, LGR6, LGSN, LIN28B, LIX1, LKAAEAR1, LPAR3, LRFN1, LRP2, LRRC10B, LRRC4C, LRRC71, LRRIQ1, LRRN1, LRRN2, LRRTM1, LYPD6B, MAB21L4, MAG, MAGED4, MAP3K19, MAPK15, MAPK4, MAST1, MATN4, MCOLN3, MFAP2, MKRN3, MLF1, MORN5, MPV17L, MS4A15, MS4A8, MUC4, MYL11, MYOZ1, MYT1, NELL1, NKAIN1, NKAIN4, NME9, NMU, NOVA1, NPR1, NTF4, NXPH4, NYAP1, OCA2, ODAD3, P2RX2, PACRG, PAX2, PCDH10, PCK1, PCSK1N, PDE6B, PGA3, PGAM2, PGAP4, PKIA, PLAAT1, PLEKHG4B, PLXNA4, PNMA3, PNMA6A, PNMA8A, PNMT, PNOC, PNPLA5, PPARGC1A, PPP2R2B, PRAP1, PRIMA1, PRKCG, PRR29, PRSS1, PRSS12, PRSS21, PRSS50, PTGS1, PTPRT, PTX3, RAPSN, RASGEF1C, RASSF10, REEP2, RGS22, RIMS4, RNF182, RNF212, ROBO3, ROPN1L, RP1, RSPH10B2, RSPO4, RYR1, SCN11A, SCN2B, SCN5A, SCUBE3, SDK2, SDR16C5, SEMA6D, SFRP5, SH3GL3, SLC10A4, SLC13A5, SLC22A16, SLC26A7, SLC6A13, SLC6A15, SLC7A10, SLC7A4, SLIT1, SMC1B, SMOC1, SNTN, SNX32, SOSTDC1, SOX11, SPAG17, SPAG6, SPEF1, SPMIP5, SPMIP6, SPOCK3, SPON1, SRCIN1, SSC4D, SST, ST8SIA2, ST8SIA5, STOML3, SULT4A1, SVOPL, SYNDIG1, SYT13, SYT5, TCEAL5, TDRD5, TEKT1, TEKT2, TENM1, THSD4, TKTL1, TMEM108, TMEM151B, TMEM190, TMEM59L, TMEM63C, TMSB15A, TNNI3, TNNT1, TRAM1L1, TRH, TRIM17, TRIM58, TRO, TRPM5, TRPV6, TSPEAR, TTC29, TTLL10, TTLL9, TUB, TUBA4B, TUBB2B, UCHL1, UGT3A2, UMODL1, UPK2, UPK3B, VGLL1, VSIG2, VWA3A, VWA5B1, VWCE, WDR38, WDR49, WDR86, WFDC2, WNT10A, WNT11, WNT7A, YBX2, ZBBX, ZBTB8B, ZFR2, ZMAT4, ZMYND10, ZNF135, ZNF229, ZNF257, ZNF285, ZNF300, ZNF311, ZNF334, ZNF492, ZNF572, ZNF667, ZSCAN1

Column: mmc13.xlsx-G5_Negative-Names_of_the_transcripts_with_Gi5_-0_02
Caption: Table S13
Genes (38): ADAMTS19, ADCY1, AS3MT, BAMBI, BEX5, COL2A1, COLGALT2, CRABP1, CTNNA2, DISP3, DYNC1I1, EDN3, ELAPOR1, ELF5, ERMN, EYA1, FGF8, GAD1, GALNT16, GLYATL2, GPC3, GREM2, HEY1, HS6ST3, IRX5, LRP4, LRRC26, MT3, PAX9, PCDH19, RHBDL3, SLITRK6, SOX21, TFF3, TMSB15A, WIF1, ZIC1, ZNF385B

Column: mmc13.xlsx-G5_Positive-Names_of_the_transcripts_with_Gi5_0_02
Caption: Table S13
Genes (524): ABCA13, ABCC3, ADAMDEC1, ADGRE1, ADGRF1, ADGRF4, AGR3, AIM2, AKR1B10, ALDH3B1, ALOX15B, ALOX5, ALOX5AP, AMBP, AMN, AMY1A, ANKRD2, ANXA8L1, AOAH, APBB1IP, APOBEC3G, APOC2, APOL1, AQP9, ARHGAP9, ARL11, ARL14, ARSL, B3GNT3, BAIAP2L2, BARX2, BATF2, BCL2A1, BCL2L14, BCL2L15, BCO1, BHLHE41, BICC1, BIN2, BIRC3, BLK, BTK, C12orf75, C16orf54, C19orf33, C1S, C1orf116, C2, C2CD4A, C2CD4B, C3, C4BPA, CARD11, CASP10, CCDC198, CCL18, CCL19, CCL20, CCL4, CCL4L2, CCL5, CCN6, CCR1, CCR2, CCR5, CCR7, CD163, CD1A, CD1E, CD2, CD22, CD27, CD38, CD3D, CD3E, CD3G, CD48, CD5, CD69, CD7, CD79A, CD84, CD86, CD8A, CD96, CDH16, CDKN2A, CEACAM21, CEACAM7, CFAP221, CFB, CFI, CFTR, CHI3L1, CHI3L2, CHL1, CIITA, CLDN1, CLDN10, CLDN16, CLDN6, CLEC10A, CLEC12A, CLEC4E, CLEC5A, CNGB1, COL22A1, COL4A3, COL4A4, COL9A1, COMP, COXFA4L3, CP, CR1L, CRISP3, CSF2RA, CSF3R, CST6, CST7, CTLA4, CTSE, CTSS, CTSW, CXCL1, CXCL10, CXCL11, CXCL13, CXCL2, CXCL3, CXCL5, CXCL6, CXCL9, CXCR3, CXCR6, CYBB, CYP2C18, CYP2S1, CYP3A5, CYP4F11, CYP4F3, CYS1, CYTIP, DCAF12L1, DCANP1, DCDC2, DEFB1, DHRS9, DNAH5, DNAJB13, DOCK2, DPP4, EBI3, ELF3, ELFN2, EPHA10, EPS8L3, EPSTI1, ERN2, ERP27, EVI2A, EVI2B, EXOC3L4, F5, FABP6, FAM167A, FAM20A, FASLG, FCGR1A, FCGR2B, FCGR2C, FCGR3B, FCHO1, FCRL5, FCRLA, FGD2, FOLR1, FOLR3, FOXA3, FPR1, FPR3, FXYD2, FYB1, GABRE, GABRP, GAL3ST1, GALNT14, GAPT, GBA3, GBP4, GBP5, GDA, GJB1, GJB3, GJB4, GNLY, GPR171, GPR183, GPR65, GPR84, GPRC5C, GPX2, GPX3, GRB7, GZMA, GZMB, GZMH, GZMK, HABP2, HAL, HAMP, HAVCR2, HHLA2, HKDC1, HLA-DOA, HLA-DOB, HLA-DPA1, HLA-DQA1, HLA-DQA2, HLA-DQB2, HLA-DRA, HLA-DRB5, HLA-F, HNF1B, HNF4A, HNF4G, HOGA1, HOXA4, HPN, HRH1, HSH2D, HTR3A, ICOS, IDO1, IDO2, IFI44L, IFIT2, IFNE, IGF2BP2, IGF2BP3, IGFBP1, IKZF1, IL12RB1, IL15, IL18, IL1B, IL1R2, IL1RN, IL21R, IL2RB, IL2RG, IL32, IL4I1, IL6, IL7R, INAVA, IRF4, IRF8, ITGA3, ITGAL, ITGAM, ITGAX, ITGB2, ITGB3, ITGB6, ITK, JCHAIN, KCNC3, KCNJ16, KCP, KIF12, KIR2DL4, KLHDC7A, KLHDC7B, KLHL30, KLHL6, KLK10, KLK13, KLK5, KLK6, KLK7, KLK8, KLRB1, KLRD1, KLRK1, KRT7, KYNU, L1CAM, LAMA3, LAMB3, LAMP3, LAX1, LBP, LCN2, LCP2, LGALS2, LIF, LILRB1, LILRB2, LILRB4, LIPC, LIPH, LRG1, LRRK2, LRRN4, LTB, LTF, LY75, LY9, LYZ, MAB21L4, MACC1, MACROD2, MAG, MAL, MAP4K1, MARCO, MEI1, MFSD6L, MISP, MMP12, MMP7, MNDA, MS4A1, MS4A8, MSLN, MUC13, MUC16, MUC20, MUC4, MUC5B, MX2, MYEOV, MYO7B, MYOM3, MYRF, NAPSA, NCF1, NCKAP1L, NEURL3, NKAIN4, NKG7, NLRP2, NPR1, OAS2, OASL, OLR1, P2RY10, P2RY13, P2RY6, PADI1, PAEP, PAX8, PDCD1, PDZK1IP1, PI3, PIGR, PIK3AP1, PKHD1, PLA1A, PLA2G2D, PLAAT2, PLAAT4, PLD4, PLEK, PLEKHA6, PNOC, POF1B, POU2AF1, POU5F1, PPP2R2B, PRF1, PRKCB, PRKCG, PRSS21, PRSS22, PRUNE2, PTAFR, PTGS1, PTPN22, PTPRC, PTPRH, PYHIN1, RAC2, RALGPS2, RARRES1, RASAL1, RASGEF1A, RASGRP1, RGS1, RGS18, RHEX, RHOF, RHOH, RIPK3, RNASE2, RRAD, RSPO4, RTP4, RUFY4, RXFP1, RYR1, S100A1, S100A14, S100A8, S100B, SAA1, SAA2, SAA4, SACK1B, SAMD9L, SAMSN1, SASH3, SCEL, SCIN, SCML4, SCTR, SELL, SERPINA1, SERPINA4, SFTA2, SGK2, SH2D1A, SIGLEC1, SIGLEC10, SIGLEC14, SIGLEC5, SIRPB2, SIRPG, SIT1, SKAP1, SLA, SLA2, SLAMF1, SLAMF6, SLAMF7, SLAMF8, SLC16A4, SLC17A9, SLC19A3, SLC26A9, SLC34A2, SLC3A1, SLC44A4, SLC4A4, SLC5A5, SLC6A12, SLC6A13, SLC7A2, SLC7A9, SLFN13, SLPI, SMIM24, SNX20, SOCS3, SP140, SP140L, SPINK1, SPN, SPON1, SPP1, SST, STX11, STYK1, SULT1C2, SVOPL, SYT13, SYT14, TAGAP, TASL, TFEC, THEMIS, TIGIT, TIMD4, TLR10, TLR8, TM4SF4, TMC5, TMEM156, TMEM52B, TMEM92, TMPRSS3, TMPRSS4, TMT1B, TNF, TNFAIP2, TNFRSF11A, TNFRSF11B, TNFRSF17, TNFRSF9, TNFSF13B, TNFSF14, TNNT1, TRAT1, TRIM10, TRIM15, TRIM17, TRIM31, TSPAN1, TTC22, TYMP, UBASH3A, UBD, UGT1A6, UGT2B15, UGT2B7, UNC5A, UPK3B, USH1C, VAV1, VGLL1, VIL1, VNN1, VNN2, VTCN1, VWA7, WNT10A, WNT7A, WNT7B, XDH, ZBED2, ZBP1, ZDBF2, ZNF334, ZNF683

Column: mmc13.xlsx-G6_Negative-Names_of_the_transcripts_with_Gi6_-0_02
Caption: Table S13
Genes (335): ABCA12, ABCC3, ADAM23, ADAM28, ADAMTS18, ADGRF1, ADGRG2, ADH1C, ADRA2C, AGR2, AHNAK2, AKR1B10, ALDH3B2, AMOT, ANGPTL1, ANKRD34B, AQP5, ASIC2, ASPG, ATP13A4, ATP2B2, B3GNT3, BAMBI, BCL2L15, BEX5, BICDL2, BMP2, BRINP2, BTNL9, C15orf62, C19orf33, C1QL1, C1orf116, C2CD4A, C3, C4BPA, C6orf15, CA8, CACNA1E, CALCA, CALML5, CAMK2N1, CAPN13, CAPN8, CDA, CDSN, CEMIP, CES1, CHRM3, CLCA2, CLEC4F, CLIC3, CLPSL1, CLU, CNFN, CNGA1, COL17A1, COL28A1, COMP, CPLX2, CPLX3, CRIPTO, CSF3, CST1, CUX2, CXCL1, CXCL5, CYP24A1, CYP3A5, CYS1, DACT2, DDIT4L, DEFB1, DIRAS3, DKK1, DLX5, DLX6, DMBT1, DRD2, DUOX2, DUSP4, DYNC1I1, EDAR, EMX2, ENDOU, ENTPD3, ENTPD8, EPHB3, EPS8L3, ETV4, FABP4, FAM178B, FAM20A, FAM3D, FAT2, FCGBP, FGF18, FGF19, FGF9, FGFBP1, FLG, FMOD, FOSB, FOXA3, FOXQ1, FREM2, FRMPD1, FST, FUT2, FUT3, FUT6, FXYD3, FYB2, FZD10, GABRE, GAD1, GALNT14, GALNT16, GCGR, GDA, GJB2, GJB3, GJB6, GJC2, GLYATL1, GNG4, GOLGA7B, GPRC5A, GPX2, GPX3, GRB7, HABP2, HAL, HKDC1, HMGA2, HNF1B, HP, HPN, HR, HSD17B2, IER3, IL17C, IL19, IL1A, ITGB6, KANK4, KCNN4, KIF12, KLHL30, KLK6, KLKB1, KRT14, KRT16, KRT17, KRT19, KRT23, KRT5, KRT6A, KRT6B, KRT6C, KRT78, KRT80, LAD1, LAMB3, LAMC2, LCN12, LCN2, LEMD1, LGALS7, LGALS7B, LGR6, LHFPL7, LIF, LINGO4, LIX1, LRATD1, LRP4, LRRTM1, LRTM2, LY6D, LY6G6C, LYNX1, LYPD1, LYPD3, MDFI, MFSD2A, MMP1, MMP10, MMP2, MMP3, MMP7, MROH7, MSLN, MSX1, MSX2, MUC1, MUC15, MUC20, MUC5B, MUC6, MYBPC2, MYO3B, NCAM1, NCCRP1, NECTIN4, NFE2, NKAIN4, NKD1, NOTUM, NRAP, NTRK2, OPRK1, OVOL1, PADI1, PAEP, PAX2, PAX8, PCSK1, PCSK5, PDZK1IP1, PHLDA3, PHLDB2, PI3, PIWIL1, PKP1, PLA2G4A, PLA2G4D, PLA2G4F, PNMT, PODN, PPP1R1B, PRODH, PROM1, PROM2, PRRX2, PRSS22, PRSS33, PSCA, PSORS1C2, PTCHD4, PTGS2, PTK6, PTPRN, PWWP3B, RAB25, RAPGEF3, RASAL1, RASD1, RHCG, RORC, RXRG, S100A1, S100A14, S100A16, S100A2, S100A3, S100A8, S100A9, S100P, SAA1, SAA2, SAA4, SALL1, SAMD11, SBSN, SBSPON, SCEL, SCGB2A1, SCGB2A2, SCGB3A1, SCTR, SDK1, SEMA5B, SERPINA1, SERPINA3, SERPINA4, SERPINA5, SERPINB5, SFN, SFTPD, SIGLEC15, SLC13A5, SLC16A12, SLC34A2, SLC34A3, SLC38A3, SLC52A3, SLC5A1, SLC6A14, SLC6A2, SLC6A20, SLC9A4, SLITRK2, SLPI, SMIM24, SNED1, SNORC, SOX9, SP5, SP6, SPOCK1, SPTSSB, STAC2, STK32B, STRA6, SULT2B1, SUSD2, SUSD4, SYCE1L, SYN2, TCN1, TGM3, TGM5, TLE6, TMC5, TMPRSS4, TNFRSF11B, TNNI1, TNNT2, TNS4, TRIM29, TRPM8, TRPV6, UNC93A, USH1G, VGF, VSIG8, VWA2, VWDE, WFDC2, WNT6, WNT7A, WNT7B, XDH, ZG16B

Column: mmc13.xlsx-G6_Positive-Names_of_the_transcripts_with_Gi6_0_015
Caption: Table S13
Genes (393): ABCD2, ADAMDEC1, ADAMTS6, ADCY1, ADGRG5, ADORA3, AIM2, AKAP14, AKAP6, ANLN, AOAH, APBB1IP, APOA1, APOC1, APOC2, ARHGAP11B, ARHGAP15, ATP1A3, BCL11B, BIN2, BTK, BTLA, BUB1, BUB1B, C16orf54, C1QA, C1QB, C1QC, C22orf15, C3AR1, C6orf118, C7orf57, CALHM6, CBR1, CBS, CCDC138, CCDC39, CCDC78, CCDC88A, CCL13, CCL18, CCL19, CCL25, CCL4, CCL5, CCL8, CCNE2, CCR2, CCR5, CD163, CD19, CD2, CD200R1, CD226, CD244, CD247, CD27, CD28, CD300LF, CD33, CD38, CD3D, CD3E, CD3G, CD4, CD40LG, CD48, CD5, CD79A, CD80, CD84, CD86, CD8A, CD96, CDC20B, CDCA8, CDHR3, CDKN3, CEBPA, CENPE, CENPI, CENPK, CENPV, CEP55, CFAP107, CFAP20DC, CFAP276, CFAP46, CFAP47, CFAP74, CGAS, CHIT1, CIBAR2, CIMIP1, CIMIP2B, CIP2A, CKAP2L, CLEC10A, CLEC12A, CLSPN, CLXN, COL2A1, CORO1A, CR1L, CRTAM, CSAG3, CTCFL, CTLA4, CTSV, CTSW, CXCL10, CXCL11, CXCL13, CXCL9, CXCR3, CXCR6, CYBB, DCANP1, DDN, DEPDC1, DLGAP5, DNAH12, DNAI1, DNAJC5B, DOC2A, DOCK10, DOCK2, DOK2, DTHD1, DZIP1L, E2F7, E2F8, ECI2, EID3, EMB, EOMES, EPB41L2, EVI2A, EVI2B, FAM216A, FAM216B, FASLG, FBXO43, FCER1G, FCGR2B, FCGR2C, FCGR3A, FCN1, FCRL3, FCRL5, FCRLA, FGD2, FGL2, FHAD1, FLT3, FMO1, FMO2, FMO3, FOXN4, FOXP3, FPR3, FYB1, GBP5, GFI1, GIMAP2, GIMAP7, GIPR, GPR171, GPR174, GPR18, GPR63, GPR65, GRAP2, GRB14, GRIA2, GRIK4, GTSF1, GZMA, GZMH, GZMK, HAVCR2, HENMT1, HK3, HLA-DQA1, HLA-DQA2, HMGB2, HOATZ, HOXC4, HPDL, HPGD, HSPA4L, ICOS, IFNG, IGF2BP1, IGSF6, IL10RA, IL12A, IL12RB1, IL21R, IL2RA, IL2RB, IL2RG, IRAG2, IRF4, ITGAL, ITGB2, ITIH2, ITK, JAKMIP1, JCHAIN, KBTBD8, KCNAB2, KCNN3, KIF15, KIF18A, KIF19, KIF20A, KIF23, KIF2C, KIR2DL4, KLHL6, KLRB1, KLRC1, KLRC2, KLRD1, KLRK1, KNL1, LAG3, LAX1, LCP2, LDHC, LGALS2, LGSN, LHX2, LILRA4, LILRA6, LILRB2, LILRB4, LILRB5, LRRC71, LTA, LY9, LYZ, MAD2L1, MAP3K19, MARCO, MATK, MCOLN2, MEI1, MEIS1, MEIS2, MELK, MMP9, MNDA, MPEG1, MS4A1, MS4A4A, MS4A6A, MS4A7, MSR1, NCAPH, NCF1, NCKAP1L, NCR3, NDC80, NEIL3, NEK2, NKG7, NPAS3, NTS, NUGGC, OIP5, OLR1, P2RY10, P2RY13, P2RY8, PBK, PDCD1LG2, PIF1, PIK3CG, PIK3R5, PKHD1L1, PLA2G2D, PLAC8, PLEK, PLK4, PNLDC1, POU2AF1, PPARGC1B, PPM1E, PRKCB, PRR11, PRR18, PTPN7, PTPRC, PYHIN1, RAD51AP1, RGS1, RGS22, RIPPLY3, RNF175, ROPN1L, RSPH9, RUFY4, RUMY1, RUMY2, RUMY4, SACK1D, SAMHD1, SAMSN1, SASH3, SCIMP, SCML2, SCML4, SEMA3D, SEMA3E, SFMBT2, SGO1, SGO2, SH2D1A, SIGLEC1, SIGLEC10, SIGLEC11, SIGLEC14, SIGLEC16, SIGLEC7, SIGLEC8, SIRPG, SIT1, SLA, SLA2, SLAMF1, SLAMF6, SLAMF7, SLAMF8, SLC15A3, SLC37A2, SLCO2B1, SMC1B, SNTN, SP140, SPN, STAG3, STOML3, STOX1, STX11, SYBU, TAGAP, TARP, TASL, TBC1D31, TBX21, TEKT1, TESPA1, TFEC, TGFBR3, THEMIS, TIFAB, TIGIT, TIMD4, TLR6, TLR8, TMEM150B, TMEM156, TNFRSF17, TNFRSF9, TOGARAM2, TOX, TRAF3IP3, TRAT1, TRIP13, TUBA4B, TXLNB, TYROBP, UBASH3A, UBD, UPK1B, VSIG4, WDR49, XCL1, XCL2, XK, ZAP70, ZBBX, ZBP1, ZIC2, ZIK1, ZNF114, ZNF367, ZNF626, ZNF683, ZNF831, ZNF883

Column: mmc2.xlsx-G1_Negative-Names_of_the_transcripts_with_Gi1_-0_01
Caption: Table S2
Genes (343): ABCC2, ACAN, ACBD7, ACSL6, ADAT2, AHCY, AJUBA, AKR1C4, ALDH3B2, ALDH4A1, AMBP, ANKRD13B, ANLN, APLN, AREG, ASB9, ASCL2, ASIC1, ATG9B, ATP6V1C2, AUNIP, AURKA, AXIN2, AZGP1, BIRC5, BOP1, BRCA2, BTBD16, C2CD4A, CA9, CARD14, CATSPERQ, CBX2, CBY2, CCDC150, CCDC78, CCL20, CCNB1, CCNE1, CCNO, CCNP, CDC25B, CDC45, CDC6, CDCA3, CDCA7, CDH3, CDK1, CEL, CELSR3, CEMIP, CENPA, CENPE, CENPF, CEP55, CEP72, CFAP251, CFAP92, CGREF1, CHST4, CHTF18, CIMIP2C, CKS2, CLDN1, CLDN2, COL9A3, CPNE7, CRIPTO, CRIPTO3, CST1, CTSV, CXCL1, CXCL2, CXCL3, CYP2D7, CYP2W1, CYP4X1, DBNDD1, DDIAS, DDN, DHRS2, DIAPH3, DKC1, DKK4, DMBX1, DNASE1L2, DPEP1, DSCC1, DSG3, E2F1, E2F7, ECT2, EDAR, ELF5, EME1, EN2, EPHB3, EPHX4, EPOP, ERCC6L, EREG, ERP27, ESM1, ETV4, EVA1A, EVPL, FABP6, FAM3B, FANCB, FEZF1, FGA, FGF19, FGFR4, FOLR1, FOSL1, FOXQ1, FUT1, GABRE, GAD1, GALNT6, GDF15, GJB4, GLS2, GLYATL1, GOLT1A, GPT2, GPX2, GRHL3, GRIN2B, GRIN2D, GTF2IRD1, GTF3A, HAGHL, HES6, HILPDA, HJURP, HMGA1, HOXB8, HSF4, HSPD1, HTR1D, IQGAP3, KAT2A, KCNH8, KIAA1549, KIF12, KIF14, KIF18B, KIF20A, KIFC2, KISS1, KLC3, KLHL35, KLK10, KLK6, KLK7, KLK8, KRT17, KRT23, KRT6B, KRT75, KRT80, LARGE2, LCN12, LCN2, LEMD1, LGR5, LHFPL7, LMTK3, LPO, LRP8, LRRC36, LRRC8E, LY6G6D, MACC1, MAD2L1, MAPK15, MAT1A, MCM10, MDFI, MEX3A, MFSD2B, MLXIPL, MMP3, MMP7, MND1, MROH6, MSH5, MSX1, MSX2, MTFR2, MTHFD1L, MYADML2, MYBL2, MYC, MYEOV, MYOM3, NANOS3, NEBL, NEK2, NFE2L3, NKD1, NKD2, NKPD1, NME1, NMU, NOTUM, NR0B2, NUF2, NUP62CL, ORC6, OTX1, PABPC1L, PAH, PAICS, PAQR4, PBX4, PCSK9, PDX1, PERM1, PGC, PGGHG, PHLDA1, PITX2, PIWIL1, PKMYT1, PKP1, PLA2G3, PLEKHG4, PLEKHN1, PLEKHS1, POLQ, POU5F1B, PPM1H, PRR7, PRSS22, PRSS33, PSAT1, PTTG1, PUS7, PYCR1, RAD54B, RAD54L, RBBP8NL, RECQL4, REG1A, REG3A, RELL2, RFC3, RHPN1, RIPPLY3, RNF183, RNF43, RNFT2, RPL36A, RRM2, RUMY1, RUMY4, S100A11, S100A2, S100P, SALL4, SAPCD2, SAXO5, SCD, SCML1, SERPINA4, SFTA2, SH3TC2, SHH, SIM2, SKA3, SLC17A9, SLC22A11, SLC4A11, SLC5A6, SLC6A20, SLC6A6, SLC7A11, SLC7A5, SLCO1B3, SLCO4A1, SNTB1, SOX9, SP5, SP6, SPATA12, SPDYC, SPTBN2, SPTBN5, STC2, STK31, STRA6, STRIP2, SULT1C2, SULT2B1, TCF7, TCN1, TEAD4, TEDC2, TESC, TFR2, TG, TGFBI, TH, TICRR, TLX1, TMEM74B, TMEM97, TMPRSS13, TMPRSS3, TMPRSS5, TNFRSF12A, TNFRSF6B, TNNI3, TNS4, TOMM34, TOP1MT, TPX2, TRIB3, TRIM29, TRIP13, TROAP, UBE2C, UBE2S, UBE2T, UHRF1, ULBP1, ULBP2, UNC5CL, UNC93A, VSNL1, VWA2, WDR62, WDR72, WNT2, XKRX, XRCC2, ZIC2, ZIC5, ZNF692, ZNF695, ZP3
